Paper: PMC9280057
Gene lists read by software from the paper's tables and supplementary files (Rummagene). Names were converted to human gene symbols, whatever the organism studied; row order is not kept.

Column: Table2.XLSX-Genes_shared-hgnc-symbol
Caption: Click here for additional data file
Genes (128): IFNG AMHR2 ACE CD4 ACVR1 IL1B HBB LTA CD3G EPOR C1QB AKT1 MAPK8IP1 ADCY2 IL3RA CCL2 THBS1 VEGFA PPARA CD3D TLR8 EPHA7 IL2 IL6 EPHB4 APEX1 TTK IKBKB IFNB1 IGFBP3 CHEK1 PARP2 ICAM1 IL5 TP53 GRB2 SCN2A MMP3 NFKB1 NR1H3 RHOA UNG NTRK1 CYP27B1 FURIN SCRIB EPHA2 NFKB2 AKT2 CCNA2 CCL5 CD3E PIK3R2 PARP3 JAK3 IL2RB TYRP1 TLR7 PIN1 CSK LDLR KAT2B ADCY1 LYN RAC1 TLR4 IL6R TAP1 HSPA1A JAK2 CD86 CREBBP CD247 CD80 FOS C1QA CALR HPGD TLR2 PIMREG CASP3 CASP1 CMA1 IL12B P4HB CSF2RB C1QC BTK TNF PDE1B MET C1S PDE1A CDK9 IL3 MAPK1 IL2RA LMAN1 TLR9 PPP2R1A NEIL1 MMP14 TGFB1 CCR5 SDC2 PDK1 CAPG RAB3IL1 IRAK4 ABL1 C1R SRC LY96 JUN SERPINE1 IL2RG COMP HSPA5 RAB9A MAPK3 EEA1 CPT1C TYK2 WEE1 CTLA4 NGF CD209 CDK7

Column: Table2.XLSX-Aze_exlusive_genes-hgnc-symbol
Caption: Click here for additional data file
Genes (71): CSF3R MDM2 HDAC4 XIAP PRDX5 SYNC PDE9A MMP9 PLK1 AURKA CCND1 RXRB TXNRD1 CYCS RB1 HDAC9 CANT1 CD2 PDE7A NUDT9 KIT GSK3B PDE4B IGF1 ECI2 PRG4 PDE3B SYK CSF2RA CSF1R CNR1 PDE8B GSTK1 CNGA1 SGK1 RXRG PDE5A GPHN PDE4A HDAC3 PVR RARB PHYH DAPK1 BCL2 TEK INS PDE2A PDE8A PDE4D GMPR FHIT SLC32A1 MMP2 SKP1 HGF FYN RXRA PDE3A PDE7B HDAC8 GSTP1 IGF1R PECR PDE4C HDAC6 HDAC1 HDAC2 MMP1 GNAT1 DAPK3

Column: Table2.XLSX-HQ_exclusive_genes-hgnc-symbol
Caption: Click here for additional data file
Genes (55): ZAP70 FOLR2 RAF1 IRS1 CXCL12 TNNC2 DRD2 NTRK2 CDK4 PSD2 HNMT VCAM1 CXCR4 EGF GRM5 ARF6 GPX1 DRD5 GRIK5 KIF5B ASPA NELL1 TAF1 PPBP CCN6 FOLR3 ADCY5 EGFR VDAC1 VDAC2 CDK6 BLVRB LCK ITK PLAT PTK2B FYN SCN1A ACE2 IL1R1 CCL8 ACY3 CXCR1 PIM1 TNNC1 PPAT PSD PPIF ADRB1 KCNN2 KCND2 VDAC3 PARP1 DRD1 CALY
